Paper: PMC12221623
Source: Rummagene, which extracts columns of genes from supplementary tables. Genes are given as human symbols even where the study used another organism, and not in the table's order.

Column: mmc2.xlsx-Supplementary_Table_3-Unnamed_8
Genes (34): ZFHX3, ADRB1, ADH1B, GCKR, AKAP6, EYA1, KCNQ5, FTO, SPHKAP, PNPLA2, APOE, HECTD4, AK5, MLN, SLC39A8, COBLL1, WSCD2, BCL2, LPL, IGF2BP1, ZC3H4, ATP2A1, RTN4, DPYD, SIPA1, ATXN2, CADM2, CMIP, BDNF, FAIM2, PCCB, ACVR2B, ZCCHC8, CADPS
